Paper: PMC4188539
Gene lists read by software from the paper's tables and supplementary files (Rummagene). Names were converted to human gene symbols, whatever the organism studied; row order is not kept.

Column: pone.0108682.s006.xlsx-Sheet1-Gene
Caption: insertions in two additional datasets of germline L1Hs sequences derived from NHDF1 and H1-hESC (**Table S5**)  Non-reference germline L1Hs detected in NHDF1 and hESC. (XLSX)  Click here for additional data file
Genes (28): ANTXR2 APOLD1 CALCR CLTCL1 DCC DLG2 EFCAB5 EPHA3 FHIT GPR158 KIF16B MED12L OPA1 PRKN PXDNL RAD21L1 RBFOX1 RCAN2 RIGI RTL4 RYR3 SEMA6D SOX5 SOX6 TEAD1 TRAK1 USP34 VPS13B

Column: pone.0108682.s003.xlsx-Sheet1-Gene
Caption: 19 while the remaining 100 germline insertions detected were not previously annotated (Table 1, **Table S2**)  Non-reference germline L1Hs detected in HFF. (XLSX)  Click here for additional data file
Genes (20): ADAMTS12 ADRA1B ARHGAP15 CADM2 CHODL EFCAB5 FHIT FSTL4 GPHN GPR158 LHFPL3 PRKN RAD21L1 RBFOX1 RCAN2 RNF38 RYR3 SLC10A7 SOX5 TYW1
